Source: Rummagene, which extracts columns of genes from supplementary tables. Genes are given as human symbols even where the study used another organism, and not in the table's order.

Genes (5): BLM RECQL RECQL4 RECQL5 WRN
Column: v1.xml-Table_1-Gene

Paper: PMC5518694
